Gene lists read by software from the paper's tables and supplementary files (Rummagene). Names were converted to human gene symbols, whatever the organism studied; row order is not kept.

Genes (323): YY1AP1, YIPF3, ZNF143, TMEM87B, ABCF3, TENT5A, TBC1D9B, FLNA, NLRX1, PI4KB, RNF213, KIAA1217, FAHD1, MXI1, CPOX, LARP1, ERO1A, HERPUD1, DDHD1, BANP, PRR3, SNX1, SMCHD1, GPX4, GID4, ZSCAN29, SREBF1, PLCXD3, KNSTRN, USP3, NR2F2, PDXK, MED24, NKIRAS2, FBXO31, NECTIN2, ACTN1, SNX11, CKLF, PACS1, STX3, HROB, PLD2, ZFYVE26, SNX21, MTG1, ELP2, GATAD2B, ZNF195, TYMS, BCL2L13, APPBP2, EIF4A3, INO80D, DPAGT1, ACSS2, ARL16, UBAP2L, PRDM10, METTL9, STAM, ALX3, ACADVL, CACNB2, NUSAP1, DOCK1, ACLY, TREX2, TCF12, PDE4A, NFKB2, MYO9B, PHF23, PRDM15, NAA10, KIF1C, SGTA, M6PR, ARHGEF40, HLCS, ARID4A, SPHK2, HERC1, OGN, CDC25B, CNPY4, NDUFV3, PCNX3, RBM33, PFAS, IRAK1, BTBD6, ANGPTL3, SPG21, RIN3, SECTM1, NEK6, SUPT16H, RNF214, CXADR, DNM2, PVR, TIAL1, ATOSA, PABPC1L, DNAJC17, MORC3, ZDHHC7, MSL3, ZNF43, MRPS7, ZNF622, NAIF1, GOLM2, SYS1, EVI5L, COG7, KDSR, SSR3, ANKRD12, ALKBH5, EZH1, ARFRP1, NPEPPS, STEEP1, SEH1L, CDK9, TRIM65, ARHGEF11, PAPOLA, MICU1, DDX19B, SEC14L1, RABGGTA, PIEZO1, RPL36A-HNRNPH2, PRMT7, PPP4R1, ZMYND11, RETREG3, BRWD1, TNK2, DGKZ, TCEA1, INSR, MAU2, ACSL4, ZNF708, PWWP2B, PPM1B, PRDX1, SRBD1, PITPNB, BUB3, LONP2, VPS37C, CDR2L, ICE2, ZMYND15, CDC34, CEP95, CBFA2T2, NCBP3, OSBPL7, ACOX1, DAPK3, SYVN1, BCAP29, KIRREL3, PLAC9, RP2, RPE, FOXL2NB, SLC12A4, TBC1D20, MCM3AP, BECN1, UBR2, POLR2A, CTSA, GLG1, TMEM254, RAB12, SLC39A9, ZNF100, TRAF3, KAT7, SRPRA, LEAP2, EDEM2, ZNF276, TRAPPC8, RCOR1, FNIP1, GPATCH8, RBM23, SLC12A7, ZIC5, IDH3G, LPIN3, DAB2IP, UTP4, UBQLN1, MRPL38, IQGAP1, GLYR1, HELZ, ERCC6, PTCH2, RPL37, SMAD4, ABHD17C, RBM3, FOXRED2, THOC5, LRP6, PIAS1, TSLIG3B, ZNF669, CAAP1, PLN, ATN1, CYLD, CTU1, ANGEL1, PSME3IP1, RAB7A, DENND6A, BACE2, MRPL46, SLC38A12, TMUB2, AARS1, PI4KA, ZMIZ2, CNOT8, ZNF678, MARK3, DGCR8, SUSD6, TMEM185A, NR1H2, PRR14L, RNF26, IRF2, SALL4, MAGT1, METTL17, ZNF713, VMA21, TMEM63B, ZNF107, TMC6, PSMD12, SLC38A7, SUFU, HBB, VAMP2, TMED3, DAXX, SLC26A11, DYM, USP32, PACSIN2, POLR2M, YTHDF1, ZFAT, TRIP4, SIPA1L3, EOLA2, CCNQ, RABEP2, DDX24, UBP1, VAMP1, ZNF493, MIDEAS, TRIM35, GAA, HMG20A, NFAT5, LPIN2, ATP5MC1, NRSN2, DHRSX, GABPB1, EPN3, SHROOM2, ANKFY1, RIOK3, TRPM7, SNAP29, MLX, PTPN1, APBA2, TPD52L2, SSR4, ARHGEF17, UBXN4, PHB1, SUPT6H, NR1D1, PRELID3B, CDK12, NBR1, FYCO1, ERVFRD-1, SYNE2, BORCS5, HELZ2, CXXC4, SOS2, ARHGAP27, WDR11, NEK9, CTIF, BORCS8-MEF2B, PPP2R1A, HYOU1, LTBP2, TMEM214, CYP2S1, ZNF431
Column: 42003_2023_5026_MOESM4_ESM.xlsx-Metastatic_STvLT_DEGs-DEGs
Caption: were a total of 7304 protein-coding DEGs between ST and LT survivors (Supplementary Data **1**)  Supplementary Data 1

Genes (500): ELF1, CBLL1, RTP4, ONECUT3, PUS10, GLS, MYCBPAP, UBE2N, AGAP4, ZNF19, UTS2B, KCNJ15, RNASEL, PTPN22, SLC38A2, POLB, STK40, TVP23A, ZBTB40, TMEM167B, ANKUB1, CCDC90B, IL7R, CEP126, CAPN8, BRI3BP, F2RL3, TIAM2, TSSK6, SAMD3, SP1, ZNF385C, FFAR2, C9orf57, PPP1R11, ERBIN, PRKAB2, DYNLL2, LBX2, VMA22, CTDSP2, RASSF2, ANKRD10, GPR176, LARP4, SLC22A25, SLC35F6, FGF5, RPGRIP1, SSBP2, AKIRIN2, CCR4, CYP3A5, ANTXR2, MRPS5, OCIAD2, HOPX, BIN2, VSNL1, NCOA1, CDH19, PPIG, STX2, TBC1D32, PTGR1, CCT4, INMT, TUBA1C, SBNO1, ADCY9, ARID2, EIF2B1, C10orf67, ARHGAP19, MARVELD1, SENP7, ATCAY, BORCS7, SEC14L6, C1orf56, TMTC2, DRC3, RASSF10, ABHD6, ZPBP2, BLMH, GALC, CCDC152, PELI1, GAN, CCDC91, PI4K2A, GCKR, EFCAB10, TMED8, FAM156B, CCNT1, FEZ1, SLC38A9, ST8SIA1, RAB35, ZMYM4, FERRY3, RPL38, BTG1, EID3, BEAN1, ZFP62, BAHCC1, PSME4, PRRG4, ZNF677, PIK3C2G, TECRL, UBQLN4, KCNK12, CLDN11, SALL2, HRG, SRRT, HIPK2, FAM186A, TBCK, TMEM132C, PIEZO2, ZNF691, PSAP, KLHL6, ARID3A, SLC6A17, SHOX, ZBED5, CYRIA, KRTCAP2, ASIC4, POLE, KCNK3, GALNT15, TLCD3B, PPHLN1, RHOB, TAL1, ZNF496, ALDH3B1, DLGAP5, PLEKHA1, LRRC75A, CLEC1A, ZFP30, PKD2L2, SPTLC3, TSPAN10, GINS1, HACD2, LATS2, PSMD6, PATE4, PTPN7, TFCP2, TMEM183A, CCDC13, ULK1, SNX22, MKI67, LRRN4CL, PCMTD1, ATP5ME, TEX9, HEPACAM, REEP3, HOATZ, RBMS1, CKAP2, AKAP11, PLA2G4D, FCRL1, ACSM2B, SLC30A3, DDX23, EEFSEC, CMC2, UBE3B, CCL22, ROCK1, BMP8B, HIPK1, GPHRA, GARRE1, LRRC49, PPM1F, SPAG7, ZNF136, MC2R, GNG11, HNRNPLL, SPATA13, KGD4, NPR3, LIN28A, LRAT, PLOD1, TMED2, MIPOL1, GLRA3, CHST10, DPYSL5, ADAT2, CELSR2, TNS4, FER, ZDHHC21, TNFRSF19, SYCP1, NUMB, CACHD1, CLK1, PCBP2, ARMH4, PET117, ACP7, NUDT3, FOXP2, KLF9, CCDC122, RNASE10, FCRLA, HTR2A, ATF7, PRPSAP2, NOC4L, TAF4B, ERLEC1, LRRC42, SPDYE9, VNN1, MIA2, TAF5L, ADRA1A, LAMTOR3, TTF2, NABP1, AK9, NAV3, CREG1, OLAH, AMIGO3, KIAA0040, TSSK2, SS18L2, TMEM266, METTL25, PAIP2B, SIDT1, SMIM15, CRYBB3, ASGR1, PSMD14, TAFA2, DDX55, IFRD1, ARHGAP15, EIF4EBP2, ZNF747, PCYOX1, FKRP, SLC47A1, CNGB3, NCOR2, SACK1A, RD3, STK24, CNPY2, OR7D2, MEFV, SLC18A2, CNTNAP1, CA13, EIF4EBP3, ZC3H3, PARVA, MAGED4, ZBTB39, IGDCC3, ATP6V0D2, PDE10A, TPH1, UTP14C, CRIPT, RHOH, RTN4, PPP1R3E, P2RY8, ZNF441, THRAP3, OPRM1, RAB10, SMN1, RGS17, INO80C, OGDH, SGK3, MUC17, GPR37L1, KLK2, IMP3, KIF6, CANX, TANGO2, ZNF274, SCAMP1, SPDYE2, S100PBP, SLC5A3, PRIM2, APOBEC3D, RLIG1, MSMP, TEX14, JAM2, ZNF641, IL33, G2E3, CYP1A2, P3H1, FABP2, MAL2, ARL5A, SLC38A6, JAK2, TBC1D8B, ZNF791, CFTR, GPR61, SEC24D, ZBED8L, REEP2, GCSAML, INKA2, SPPL3, DOCK3, MLEC, SMIM12, DTWD1, CREG2, HMGB1, KICS2, ZNF624, COA5, HIGD1A, CRX, C2orf76, ANKIB1, WDTC1, PRCD, KLHL7, IL15, LSAMP, CYREN, ASB4, SPDYE14, KLRC1, MOGAT3, CYBB, ZNF577, NOTO, SPP2, WSB2, MAFB, B3GAT1, SLC9A1, CORO1C, TMC3, FRS2, SEPHS1, POP5, SRRM4, CHST5, BET1, RB1CC1, NFIB, KLHL9, FAM120AOS, AMZ1, COL8A1, HEYL, CC2D2B, MRPL33, HMGN3, CRHR2, TLCD4-RWDD3, PPM1N, RUNX2, SCIN, UFM1, ZNF709, HECA, GNA12, XPOT, RNF149, RNF41, HMGN4, RFLNB, HEATR4, PODNL1, LSM10, NIM1K, UGT1A1, ASAH2, PLPP1, CISD2, MIER1, RBM4, CBX3, NEMP1, UBE4A, PECAM1, ATP9B, RNF10, SLC25A51, ZNF433, TPRKB, SPIB, PI4K2B, DTX3L, TWF1, BIVM-ERCC5, RHOXF2, DACT3, LYL1, DCLRE1A, NEDD8-MDP1, KIFC3, LPO, HECTD2, PRDM9, DYNAP, TRAM2, TCAF2, KBTBD6, HNRNPH1, SERINC1, FAM117B, PXN, MOBP, TMBIM6, CCDC83, OAZ1, MORC4, RASGRP3, CDC73, COX6B2, DNAJC5, OAS3, WDR3, RNF6, FUT9, RAD9B, LIN52, NMRK1, HACD4, WASF2, SLC16A7, AK6, FAM9C, GPR83, PDSS2, TRAF6, ZNF37A, H2BC12, TIPE1, RAB37, FAM20B, TUBGCP3, GIGYF2, ZNF239, AHCYL1, RHBG, SANBR, ARB2A, DDX54, SLC25A46, ST18, ARL5B, NPIPA8, PIP4K2C, SCN2B, TAF3, UPB1, GPM6A, CENPS-CORT, GPNMB, MTFR2, HMGN5, CERK, NUCKS1, PCGF6, MRPS10, SERP1, ZNF551, ZNF726
Column: 42003_2023_5026_MOESM4_ESM.xlsx-Primary_STvLT_DEGs-DEGs
Caption: were a total of 7304 protein-coding DEGs between ST and LT survivors (Supplementary Data **1**)  Supplementary Data 1

Genes (794): COL6A6, GATAD2A, PSPC1, CEP83, DTX3L, WNK1, VPS45, NRP1, ZMAT2, OTULIN, FMNL2, CTBP2, COL1A1, ADIPOR2, KMT2E, EXT1, ANKAR, EMID1, ANXA2, PRKDC, MAP2, PLS3, MROH1, ARFGAP1, STX7, CCDC97, CDIN1, RBMX, NUP54, EFCAB13, NAMPT, PDE8A, NEK9, OXR1, CAMTA1, ITGA6, XPOT, TSPAN9, HSPB1, PTPRG, BRD2, DHX15, USP25, NCALD, ST6GAL1, GPATCH3, SRGAP2, NUSAP1, SKIL, SNTB2, LAMA5, PARP6, MFAP2, UFM1, CPAMD8, AFF1, HDIP1, THEM4, CACNA2D1, COG5, AKAP8, SLC25A42, RPL12, AP3S2, DYRK1A, SHQ1, AHNAK, KLK7, GRB7, RAD18, FAM32A, MON2, ZMYND8, WASL, COPB2, CHST8, SPATS2L, RPS6, CIT, RPL26, GPR180, CTDSP1, CAMKMT, RPL23, TMEM38A, SIPA1L1, DNAJC10, DYM, FRRS1, USP6, SDK1, ATP5MC1, CAPN15, VTN, BMPR1B, ZNG1E, IMMP2L, BRCA2, TBL1XR1, CLYBL, ANKRD36, NOXRED1, FGA, SUPT5H, STIP1, EEF1A1, SCAF4, ABCC4, STYX, NAALADL2, MYO9A, EIF5, PHACTR4, CCDC32, CCNF, EXOSC5, GOLIM4, CSF1, ACADS, USP13, FGFR1OP2, CLTA, EHBP1L1, PKM, RPS4X, ARHGEF3, ORC4, PTEN, ACTR3, AFAP1L2, PARD3, TECPR2, UBE2Z, ITPR3, ALDH9A1, EHBP1, PHF12, MCL1, RPL7A, RIOX2, TMCO4, YPEL1, USP9X, UTRN, TLN1, PABIR3, ATXN1, CCNL2, ZNF169, AHCYL2, LARP4B, KIF21A, MXD4, PTPRK, WDR20, PRKAA2, LIMK2, GIGYF2, ZC3HAV1, EYS, NXN, UVRAG, ETNK2, LONP2, PDSS2, ATF7IP2, MAL2, KIAA1217, RNF34, HIF1A, SERPINA1, ZHX2, BCL2L1, EPS15L1, CLU, ADGRL1, TRIM2, SMG7, ZBTB2, COL6A2, NAV2, ZSWIM4, CCDC117, FANCD2, C1R, GTF2I, TUFT1, TRIM33, NFE2L1, GPR160, PGK1, UBL5, RB1, UBE2D2, DNMT1, PKP4, NRIP1, SIPA1, MRPL33, CATSPERB, SCNN1A, ARHGEF28, INSR, MAPKAPK2, ZNF317, MMP7, ARL15, ZNG1B, FCAR, EIF1AD, SULT1E1, RBMS1, CSNK1G2, UTP6, TPRG1, NPIPB5, MTX2, ELL, TRAF3, KCNMA1, SRRM1, NDFIP1, HNRNPH1, TRAPPC10, EIF1AX, PRKACA, RIMS2, SMARCA4, SRP14, NXF1, SUFU, GIT1, DEPDC1B, LGR4, GABPA, TF, ZNF433, PAK1IP1, CPQ, SPON1, EZR, SELENOW, FRMD8, SLC6A6, SOS1, HACE1, SMCHD1, DSTYK, RNF111, ATP5PB, PARD6B, ZFAND6, PLA2G6, KCNMB2, THSD7A, PIP4K2A, INPP4B, ARHGEF2, MYH9, ZNF639, TPTE2, CDR2L, VTI1A, SIPA1L3, ARHGEF11, HIP1, ADCY2, PPP3CA, TMTC1, CDH1, ANKRD27, ANKRD11, PHB2, SENP6, STAM, OLA1, THOC2, STAT5B, CANX, THRAP3, FGD4, SH2B2, TBCD, PLEKHA7, PDE9A, MGA, NHSL1, ARHGEF10L, RNF213, LRIF1, SRSF11, LAMA4, PPP1R12B, NXNL2, ARID1B, GPRASP3, RPAP3, SSH2, STT3B, RPL30, FRAS1, ZBTB20, LNPK, EP300, CTBP1, SHC1, MARK3, TATDN1, AFF4, PMEPA1, RPS24, DNAJC13, SFI1, RSF1, MGAT5, TASP1, USP3, POLG, CERS6, NLRC5, CYREN, STAG2, ITSN1, METTL16, GDI2, DAB2IP, HYDIN, EXOC4, ATP6V1H, LRBA, NRCAM, PTPN13, SYNE2, ATL2, PTN, PRDM16, HNRNPDL, PLOD2, CHD3, GOLPH3L, SLC30A9, BIRC6, CDC50A, SMAD3, CP, ARID5B, POLL, GRID2, GPHN, SOX5, FAM13B, LGALS8, CFH, SLC38A4, B4GALT1, SAR1A, TRIO, TLK1, ANXA4, FGFR2, ASNSD1, PSMG2, BRAF, CERS5, MUC16, RPS27, RALY, RALGPS1, MED11, ACTN4, RBM28, DHX9, NDUFB7, SPG11, HOOK2, PPFIBP1, PNO1, SZRD1, TNPO3, PCM1, PLCXD2, UBA6, MECOM, CCNY, STAU2, ABR, MAPK15, TNS3, GPR75-ASB3, WDR4, FNDC3B, COPE, HNRNPC, KRAS, TOP6BL, ESRRG, DLG1, ZRANB1, ODC1, RPL36A, STYXL1, DNM2, RPL17, LRMDA, PTPN4, ILF3, ANGEL1, THADA, MND1, APPL1, PTPRM, HAUS6, KIFC3, USP8, NUMA1, ANGEL2, ANKFY1, THBS2, SLC35A1, RALGAPB, DDX60L, RAD9A, DDX49, SKAP1, SIN3B, NUCB1, BCAS3, GNPTG, CSTF3, S100A13, RBM23, PGS1, ZNF529, KLF13, ERBIN, UBE3A, PDXK, ANKRD44, EIF4A2, NSD1, ZNF709, RPL5, LARP4, MICAL3, ZSCAN29, GMEB2, FIRRM, COL3A1, GFOD2, TTC28, S100A12, AP3B1, RPAIN, MTPAP, UBE3D, TAF4B, C19orf25, FOXN3, BICRAL, ACYP2, LIG1, GGA3, URB1, MAPKAPK5, PLB1, VIM, ASF1B, TG, USP53, ATG7, RHEX, CD46, ZFAND3, CSPP1, PARN, RANBP9, SLC1A3, EIF3E, TRAPPC9, TRIM28, TTC12, SUPT16H, USP4, SEL1L3, MLLT1, EPC2, DRG1, VPS13B, AOPEP, ATP6V0A1, UQCRC2, ECE1, PDPR, DYNC1H1, TRPS1, PLD3, STK3, CHST9, PMPCB, RESF1, SHISA9, LSM14A, LDLRAD4, SIL1, COL6A3, ITPR1, TIAM2, AKAP11, ZNF626, ADK, RPL15, ZNF761, NCOR2, KDM5C, MED13L, PHC3, RPS29, STAG1, WASF2, COL4A2, PHACTR1, COL1A2, PKN1, VCL, ZNF652, TUSC3, CLIC1, PTBP3, IL36R, SYT7, FN1, PTPN14, POFUT1, TNPO1, EZH2, RCC1L, SRGAP2B, G2E3, HAUS8, ILRUN, COBLL1, CPD, DIXDC1, CAPN12, HELZ2, WDR25, SLC12A8, MRTFA, MTMR3, RPL37A, USP50, NUP133, PARP10, KANSL1L, SYMPK, RAB3GAP2, FCHSD2, KDM2A, KPNA1, WFDC2, SPARC, SPART, TOLLIP, KDM4A, RALGPS2, NCAPG2, RBBP8, MAGI3, AFDN, CBLB, GOLGA4, PACS1, PTK2, SYNPR, HTT, ZNF841, MKLN1, MTCL2, CAND1, HSH2D, TOP2B, RPL31, FAM234B, ITPKC, NAP1L4, UGT2B7, PXDC1, LPP, YJU2B, RASAL2, CAPZB, ASB3, TSPAN5, XRCC6, GPX1, RNF4, ZNF490, AGAP6, DTNB, VRK3, IFNAR1, TM2D1, XPNPEP3, CNOT6, DENND1A, LRP1, MCU, GTPBP2, PDPK1, OLFM2, OSBPL1A, TFDP2, QTMAN, CCDC7, ZNF91, ATP10A, PTPRJ, PCMTD1, LAMC1, ACIN1, BLTP2, MSN, AREL1, RBPJ, POMT2, CNPY2, VIPAS39, YWHAE, PBX1, ESYT2, ZNF638, ELF2, NCOA2, TFG, SCFD2, AHCYL1, XRN1, AMFR, ZNF341, PPP1R37, EPHB4, ARHGAP29, FAM174B, SEC31A, SUSD6, BORCS5, KRABD4, PARP8, NEMF, PEX14, PRKCZ, ZNG1A, ATP6V1B2, GRIN2D, SAMD5, TBC1D16, MLLT10, PLPP1, BBS9, MAP2K1, STX5, MACF1, CCNL1, PIGG, RBM6, CPXM2, DLGAP1, ELOA, SVIL, ALDH18A1, PPCDC, JADE3, EFCAB11, BAIAP2, DPF1, PTPDC1, ERC1, COL14A1, TCF3, ANKRD28, TPTE, RNF130, KHDC4, HAX1, SND1, NOX4, SEMA3A, MAPK10, KANK1, ATG4C, SESN1, INO80D, BAZ2B, RNF217, IQGAP1, AGAP1, URI1, SORL1, ATG5, DAG1, KANSL1, ASH1L, BICD1, CCNB1IP1, RPL8, TRA2B, ZNF736, ADAR, WDR7, TPT1, JADE1, TARS1, ERBB4, AXIN1, RPS11, BROX, CHD2, UBE2J1, CDC123, XAB2, ASAP1, NOL4L, GMCL1, AURKB, ARAP2, SCYL1, RNLS, AP5M1, PARP14, SLC25A25, TTI2, CD47, ERLIN1, MAST4, SLC25A32, HSPD1, KIAA1671, APOH, COPB1, OCIAD1, RNF168, PDE4D, CCSER1, NMNAT3, UBA52, GATAD2B, MACROH2A1, HERC4, ZNF85, PAFAH1B1, NUP210, STIM2, PLAUR, C3, TTLL5, NACA, CCZ1B, HNRNPU, PHACTR2, TEAD1, ACAP3, ZNF791, NXPH2, GALNT17, WWC1, CLASP1, UGDH, GOLGB1, PAPPA2, KIAA1549, WBP1L, CRTC1, REV3L, KIF5B, PPP1CB, ARL8B, RBM47, CELF2, SHROOM3, RPS19, EYA2, PPM1G, IGFBP2, RCC1, HM13, ADNP2, PUM1, LDLR, CCDC6, CPSF6, ESR1, PXN, LUC7L3, MAN1A2
Column: 42003_2023_5026_MOESM4_ESM.xlsx-INTEGRATE_gene_fusions-gene5p
Caption: were a total of 7304 protein-coding DEGs between ST and LT survivors (Supplementary Data **1**)  Supplementary Data 1

Genes (781): MRRF, ADGRE5, ADARB2, IFT43, CLEC17A, ANXA4, GON4L, ABCA3, FRYL, IL10RB, ZCCHC4, UBE4B, VIM, PTGES3, ADGRG7, AGFG1, CSMD1, KIAA1217, SYCE2, YIPF4, RBFOX2, SUSD4, SYT12, TAX1BP1, AP1M2, RPRD1B, PEX5L, SOS2, RNF19A, SETD7, ENO1, SH3D19, TDP1, MED12L, BAG1, SSR1, GPR37L1, EIF2S2, KIAA1614, PIK3C2A, FRY, PAN3, OR7G2, DSP, PDCD2L, CD79A, EIF3D, MTHFR, PPP4R3B, DPP6, TCF3, OSBP2, PBX1, PRKCA, ZNF638, CA10, TIMM23B, MRPL1, STK32A, ITPR2, ZNF83, IGSF3, SF3B2, CDC42BPB, GATAD2A, DNM2, IFT172, ARMCX5-GPRASP2, PREP, ITGAM, ZNF682, SRGAP1, GSN, RILPL1, MAOA, ZMYM4, DYM, ZNF280D, DEK, RAD51, XPO4, XRN2, RBM39, HP, RBL1, SLC22A6, UBR4, TTC5, CD58, RPLP0, EXOSC4, PCNX2, EIF4G1, TSPAN11, USE1, EXOC5, IKZF2, VPS45, ODR4, LSAMP, EPC2, HOOK2, PHGDH, HERC4, TFDP2, RPS7, PDS5A, TBCCD1, IMMP2L, PCBP2, DHX9, PADI2, LAMC2, CCDC73, AGBL4, EEA1, CYP2C8, SYNE1, PAIP2, CD34, ACVR1, ACTL6A, XIAP, SASH1, SAMTOR, ADAMTS12, SIK2, GREB1L, ASH1L, PCM1, MMRN1, BCLAF1, CCSER1, QTRT2, SLCO3A1, PXDN, PRKDC, ZFYVE28, BACH1, ACTG1, ITPK1, SUMF1, C4B, TLL1, OXA1L, LRRIQ1, UNC13D, SHPRH, XRCC1, ST14, KIF7, PAX8, DLGAP1, SC5D, FGG, ITPR1, MEIS1, PLB1, TCF4, EEF2, TRIO, SUFU, STYXL1, USP34, AP2A2, AUTS2, PBX3, IGFL4, RPL35, TC2N, SCAF8, HSPE1, NCALD, ZBTB46, USP25, PARD3, SOCS4, DEPDC1B, ZNF799, AKT2, MAPK9, EEF1A1, NKAIN2, RFTN2, SLC9A9, SLC25A46, TEX36, COL18A1, HDLBP, VDR, PSMB3, XPO6, COL3A1, TAFA1, RMDN2, ZNF85, ITGB8, CNGB1, CAGE1, PEAK1, CLOCK, CCDC102A, HNRNPC, SON, ZMYM5, VAV3, PRKAB1, NFIX, MIEN1, CD177, CSPP1, DYRK1A, UNC79, RTEL1, EQTN, PAPPA2, LIN54, POU6F2, ZNF548, TIA1, SCAMP4, SZT2, ACTMAP, HDAC4, ASF1B, NDC80, GCNT2, HSCB, COL1A2, SCN8A, SRP9, KLHL32, TBC1D32, NTRK2, OR7C1, RYR1, DIAPH1, PHF20L1, CBLC, TNRC6C, CP, MAPK1, UBC, XRN1, NINJ2, NRCAM, PHF3, MBD5, TRPV5, APP, DOCK4, C3, ELF1, PROSER2, ELF2, PLCG2, PEX7, NRIP1, TTLL9, ZNF521, COL1A1, RAB18, DZIP1, PLSCR4, PEPD, RAD51B, NUMB, BRAF, PAK4, TIAM1, OR7A5, NMNAT1, PRTG, NIBAN2, RHOA, FAM120B, TXNDC5, MDH2, RPL36, CNOT1, ZNF443, ADGRV1, YWHAB, COL4A1, DDX17, IQCM, IL36R, DMD, EGFR, CHM, SMIM3, EFCAB11, KCNQ5, PDSS2, CWF19L1, LEMD1, MPHOSPH8, SLC11A2, YIF1B, ARHGAP12, FILIP1, MAP4, COL4A2, ESR1, RASSF5, GTF2IRD1, ARHGAP33, KMT2C, CDH2, TCF12, FHDC1, STON1-GTF2A1L, P2RY6, RTF1, ACTB, TMCO4, ASPM, NRSN1, CREM, FSTL4, MAN1A2, RBBP8NL, PTPN4, RAB6A, COMMD10, MLLT10, EFR3A, MAP4K5, FERMT2, SIRT2, LRBA, LUC7L3, ARHGEF6, TAOK1, YPEL5, SCO1, SPAG9, PSMD6, EEF2K, VCL, ST3GAL6, GRIK2, NARS2, SF3B1, S1PR3, CRK, SPTLC2, TMCO1, SPINT2, ZNF561, IFI44L, SRGAP3, ZC3H12B, CDK17, SNX16, CSN1S1, UBE2D2, UQCC1, MYH10, HIPK4, ZNF540, CTSB, HOMER1, ADAR, CAMSAP3, PAFAH1B1, PPP2R5C, ELAPOR1, CBX3, CADPS, BIRC6, ABR, CTBP1, CTC1, TEAD1, BANF1, SLC38A9, ARNT, HACE1, SMARCAL1, NMU, ZMYND11, FAM20A, VIPAS39, ZNF536, CD46, ARHGAP29, NRDC, SH3BGR, ZNF346, METTL8, NPC2, FHIT, ARIH2, CALR, CD63, SP1, RSPO1, NELFE, CCDC158, RPTOR, WDR75, EPS15, IQGAP1, SEC23B, ALKBH3, FAM168A, TBC1D4, PAX4, SPOP, KSR2, TRPS1, SPARC, NKAIN3, LHFPL3, CAMSAP2, PEX3, STAG2, SLC60A1, SAMD12, CD47, ZNF710, SLC25A13, EFR3B, SLFN12, SYTL3, SFRP1, RCOR1, LAPTM4B, SRSF4, POM121C, FTH1, MTHFD2L, AHNAK, PDIA6, DIS3L, USP6NL, LPP, DDI2, ERBB2, SESTD1, MYL4, MTHFD1, FN1, DDX5, ADAM9, TENM2, CYP3A5, HSH2D, DAND5, SLC25A17, PPA1, RRBP1, ZNRF3, DAZAP2, CCDC170, STK4, HOXB13, RELN, PTPN13, GSPT1, SMYD4, PRCC, CSDE1, ENG, CYB5D2, GTF2IRD2B, REN, NPEPPS, SEC14L1, GPSM2, ZNF570, TRAM1, TM7SF3, LRRC37A3, NETO2, GANAB, NPAS3, RGS10, CSTF1, TPT1, ERCC8, RGS9, COL6A1, ZKSCAN1, RPL35A, FCRL5, CDH6, ARID1B, ZNF585B, TECTA, EIF4A1, STARD7, GRHL2, KLRF1, ARL17A, CALCR, STK39, TRPM7, EXT2, HUWE1, COMMD7, FAM149B1, PRDX6, CCDC40, TCAIM, LIX1L, WDR91, ERC1, ANKFN1, CTSS, ZNF148, COL6A3, PPARGC1A, EIF3H, DEPTOR, GOLGA8M, IQSEC3, RPL10, CYRIB, CDH12, PAH, NCKAP1, NEMF, STX5, CALML4, PABPC1, CDKL4, NUP153, LIPA, KAZN, STXBP3, EDARADD, DRAP1, RNF150, GUCY1B1, RHEX, ST6GALNAC5, RPL31, PRKCI, AHNAK2, PARP9, ZFAND3, KTN1, GABPA, ATXN1, PSMD1, DHX40, ERBB3, CDC42EP2, HMGB1, SND1, CDH1, MYO9A, FNDC3B, CCNL2, SKAP1, DNAL1, VPS13C, PLEKHG1, PPM1B, GPATCH2, GEMIN2, CRLF1, EIF4G3, DROSHA, NPLOC4, PBLD, ATF7IP, RIMS2, KDM2A, CDK19, REV3L, WDR74, NUDT5, SMARCA4, PARM1, SLC16A3, FUT8, GLG1, UBR2, KCNU1, SPEN, RPL18, RP2, HERC3, SOX6, MRPS27, PGAP6, PPP6R3, SEC62, GDAP1, CCT3, MACC1, BGN, SPC24, SEC11A, ATAD2B, ZBTB35, SFI1, DOCK1, CHD7, TBL1XR1, SLC2A13, FCAR, CLPB, SLC39A9, TG, FCHO1, CLIP2, PTPRS, GOLPH3, CARS1, SYCP1, GPD2, TGFA, MACF1, VMP1, TECPR2, DCLRE1A, URI1, ATP9B, RFTN1, CHD6, TRAPPC6A, GRIK4, PATL2, PLA2G1B, RPS24, RPL13A, STIL, TXLNG, AGTPBP1, ZNRF2, ANO1, ZNF846, RELB, RALYL, IGF1R, NFIA, CLTA, ARHGEF3, CACNA2D1, ELOVL7, RIT2, ZBTB20, OLA1, PRRC2A, SMCO2, BABAM1, DENND1A, ANK3, MYL6, TRHDE, ERBB4, TOP6BL, RASGEF1B, TMEM51, APOO, IPO5, IPO8, SNRNP40, YY1, GPC6, WSB1, SKIL, PHF12, TRAIP, RSRC1, PDE3A, SYNPO, GMPS, TANGO6, PTK2, SLC35F5, KRT8, WDR83OS, TM9SF2, RRP1B, SSBP1, PSME3IP1, BCL2L14, ABLIM1, PATJ, KPNB1, LTBP1, NUP98, CCDC126, MYH3, BIN3, REV1, PPIL2, GRIP1, ADAM22, ADGRE3, KLC1, PAFAH1B3, GABPB2, SSPN, VPS13B, CHN2, COL12A1, MINPP1, B2M, IPCEF1, GPR37, TMEM178B, SRSF11, IL1R2, PRELID3A, NEK1, PLGLB2, SLC25A19, MECOM, PDLIM5, NSD2, TAS1R1, RORA, FAM110B, SAE1, EXOC4, LAMA5, GGA1, SPIDR, ECPAS, ATP1B3, CMTM4, ADAMTS9, NAV2, PPP1R2, RRP7A, GLS, GNAS, MATR3, ODF2L, CALM2, MKLN1, ETHE1, HPSE2, EIF4A2, BARD1, MACROD2, PHC3, CACNA1A, STAM2, NUP210L, UMODL1, ZNF490, RAB1A, RPL32, GTF3C4, PARVB, SCARA5, ABI1, VMO1, TUSC3, TLE6, PHF20, RAB11FIP3, RHPN2, USH2A, PLCE1, MSC, COMMD1, ARHGAP5, DLG5, BABAM2, RCN2, MT3, ATG5, XPO7, PABPC4, DCPH1, ZFPM2, MYO18A, SRRM2, ZBTB25, IL18BP, CUX1, SSR2, SMIM10L1
Column: 42003_2023_5026_MOESM4_ESM.xlsx-INTEGRATE_gene_fusions-gene3p
Caption: were a total of 7304 protein-coding DEGs between ST and LT survivors (Supplementary Data **1**)  Supplementary Data 1

Paper: PMC10318066
